Gene lists read by software from the paper's tables and supplementary files (Rummagene). Names were converted to human gene symbols, whatever the organism studied; row order is not kept.

Genes (23): DNAJB6 CELA2A HYAL1 GIPC3 PNMA1 NAGPA IL1RAP TCN2 TNFRSF19 FKBP5 SUGP1 OPLAH CXCL8 THBD CRYZL1 CD59 TNFRSF10C VSTM2L CTHRC1 NUDT16 CLEC4G NINJ1 PTX3
Column: jcav16p3163.nxml-Table_1-Gene

Genes (14): HYAL1 CD59 IGDCC4 GSTM3 PSMB1 RHOC JAG1 VASN BPHL MFGE8 HEXB PTPRU GPD1 PLAT
Column: jcav16p3163.nxml-Table_2-Gene

Genes (9): ANXA2 BCL2L15 ADGRE1 BOLA2 AOC3 ARG2 BCAT1 CA9 ADAMTS15
Column: jcav16p3163s1.pdf-0-protein

Genes (10): CD40 CEACAM19 COL15A1 CLEC4G CD59 CHCHD10 CD163 CD27 CELA2A CDH23
Column: jcav16p3163s1.pdf-1-CC2D1A

Genes (13): ECI2 CST6 FKBP7 FGFBP3 FKBP5 FABP5 FCRL1 FABP1 EPHA1 ENTR1 CTHRC1 DNAJB6 CSF1R
Column: jcav16p3163s1.pdf-2-CRYZL1

Genes (8): GFRA1 GLT8D2 GBP1 GIPC3 GAL HPCAL1 GIMAP8 GUSB
Column: jcav16p3163s1.pdf-3-FOXO1

Genes (10): JAM2 LAG3 LY6D KIT IL1RAP INSL5 LRTM2 LTBP2 ITGB6 IFNAR1
Column: jcav16p3163s1.pdf-4-IDO1

Genes (10): NID1 NTRK2 NRP2 NAGPA NINJ1 NPDC1 MTSS2 NBN NBL1 NUDT16
Column: jcav16p3163s1.pdf-5-MASP1

Genes (10): PNMA1 PRSS2 PBLD OPLAH PROC PLEKHO1 PROK1 PDIA5 PDE5A PAPPA
Column: jcav16p3163s1.pdf-6-Unnamed_0

Genes (8): PSRC1 PTS PSAPL1 PTPRM REG4 RIDA RELT PTX3
Column: jcav16p3163s1.pdf-7-PRSS8

Genes (9): SLURP1 SLA2 STX16 SERPINF2 SMPD1 SERPING1 SERPINA6 SFTPA1 SNX9
Column: jcav16p3163s1.pdf-8-SBSN

Genes (11): TRIM5 TNFRSF12A THTPA TNFRSF10C TNFRSF19 SUOX SUMF2 THBD TBCC TCN2 SUSD1
Column: jcav16p3163s1.pdf-9-SUGP1

Genes (10): EIF1AD CD59 ACLY SAT2 UAP1 CRAT MPG CRYGD S100A2 PSMB1
Column: jcav16p3163s1.pdf-11-KLRB1

Genes (12): RAB6B EPHB4 BRD2 EFNB2 APOC1 HEXB BDNF RBP4 PNLIP CD8A CST6 LOXL3
Column: jcav16p3163s1.pdf-12-GPD1

Genes (10): TIMP2 UROD BPHL PLAT RHOC VEGFA GMPR PSAT1 ADPRS HMOX1
Column: jcav16p3163s1.pdf-13-CD14

Genes (9): CCL3 TNFSF8 NTF3 EPHA5 IL36R LDHB PIGR CRP ACY1
Column: jcav16p3163s1.pdf-14-CD36

Genes (12): GZMM JAG1 KIR2DL4 CD163 RGMA VASN FOLH1 KIR3DS1 POFUT1 EPB41 SMPDL3A SHBG
Column: jcav16p3163s1.pdf-15-Unnamed_0

Genes (10): MAN1A2 CD14 ST6GALNAC6 TACO1 SEMA7A QSOX2 TPST2 HYAL1 POMC PTPRU
Column: jcav16p3163s1.pdf-16-PSAP

Genes (8): B4GALT2 GSTM3 FBP2 MANSC1 LAG3 FAM234B KRT1 IGDCC4
Column: jcav16p3163s1.pdf-17-PTK7

Genes (7): GPHA2 TCN2 SLURP1 PCDH9 CCN3 PKD1 IL1RAP
Column: jcav16p3163s1.pdf-20-CCN3

Genes (5): CTSS PDCD1LG2 MICB LY6D CELA2A
Column: jcav16p3163s1.pdf-23-CELA2A

Genes (5): CPOX MMP3 MICB CHAD BRSK2
Column: jcav16p3163s1.pdf-25-MMP3

Genes (9): MICB PIK3AP1 PDCD1LG2 CCN3 SOD3 CTSS NAGPA EFNA4 NME3
Column: jcav16p3163s1.pdf-26-EFNA4

Genes (9): NAGPA SERPINF2 ASRGL1 IL1RAP GIPC3 CTSS CRYZL1 BMPER EPO
Column: jcav16p3163s1.pdf-27-CTSS

Genes (10): CHLSN NECTIN4 CTSS TNFSF14 CLEC4G EPO NME3 PIK3AP1 MFGE8 GIPC3
Column: jcav16p3163s1.pdf-28-IL1RAP

Genes (6): MFGE8 METAP1D SUOX GIPC3 BRSK2 CLEC4G
Column: jcav16p3163s1.pdf-29-CLEC4G

Genes (9): PKD1 MICB HLA-E CTSS ADGRE1 NECTIN4 EFNA4 APRT AGT
Column: jcav16p3163s1.pdf-30-APRT

Genes (9): IL1RAP MMP3 HLA-E TNFSF14 EPO BOLA2B CHAD SMOC2 ADGRE1
Column: jcav16p3163s1.pdf-31-ADGRE1

Genes (12): MMP3 BRSK2 SUMF2 TCN2 CSF3R SERPINE2 ENTR1 BCAM LY75 CDHR5 SERPINF2 ANXA2
Column: jcav16p3163s1.pdf-32-TCN2

Genes (11): ADGRD1 SERPINE2 TNFRSF19 ENTR1 TCN2 TACSTD2 CDHR5 LY75 ADAMTS16 RELT CSF3R
Column: jcav16p3163s1.pdf-34-CSF3R

Genes (12): PTPRH HLA-E ADGRD1 TCN2 LY75 AGT PCDH9 DEFB104B IL32 ST6GAL1 SERPINE2 ADAMTS16
Column: jcav16p3163s1.pdf-35-SLA2

Genes (11): F3 TCN2 PTPRH CAPS ASRGL1 IL32 BRSK2 FN1 PDCD1LG2 CDHR5 TACSTD2
Column: jcav16p3163s1.pdf-36-ADAMTS16

Genes (10): FBLN2 LY75 PDCD1LG2 F3 DEFB104B CAPS THBD PTPRH SOD3 TCN2
Column: jcav16p3163s1.pdf-37-CAPS

Genes (12): MICB FGFBP3 CDHR5 SMPD1 ST6GAL1 BCAM SUMF2 RELT HLA-E SOD3 EFNA4 TCN2
Column: jcav16p3163s1.pdf-38-FGFBP3

Genes (9): CD27 AGT IL32 CHLSN AOC3 FN1 CDHR5 AKR1B1 TCN2
Column: jcav16p3163s1.pdf-40-CDHR5

Genes (9): TCN2 SERPINE2 CEMIP2 PTPRH PSAPL1 AXL FBLN2 CHLSN CDHR5
Column: jcav16p3163s1.pdf-43-IL1RAP

Genes (8): PSAPL1 HLA-E LGALS3BP SBSN TACSTD2 CCN3 TCN2 FBLN2
Column: jcav16p3163s1.pdf-44-TACSTD2

Genes (14): FLT4 TACSTD2 SLA2 CCN1 CDHR5 LGALS3BP SBSN SMOC2 PSAPL1 PBLD SOD3 HLA-E SERPINE2 RNASE1
Column: jcav16p3163s1.pdf-45-TCN2

Genes (7): CA9 FCN2 SMOC2 TACSTD2 PRSS8 NME3 TCN2
Column: jcav16p3163s1.pdf-46-FCN2

Genes (12): FCN2 NECTIN4 FBLN2 ADGRD1 COL5A1 DEFB104B HS1BP3 HLA-E TCN2 LGALS3BP SERPINE2 CLEC11A
Column: jcav16p3163s1.pdf-47-HLA-E

Genes (13): CA9 ADAMTS15 HS1BP3 PTPRH IL1RAP SMOC2 FCN2 ACY1 ADGRD1 CSF1R SMPD1 CLEC11A CDHR5
Column: jcav16p3163s1.pdf-48-ADGRD1

Genes (12): CRYZL1 PBLD SOD3 TCN2 SCARA5 ADGRD1 CAMKK1 CSF1R NCAM1 SPOCK1 CTSS ACY1
Column: jcav16p3163s1.pdf-49-CSF1R

Genes (10): CA9 CAMKK1 SPOCK1 AAMDC SMOC2 PBLD SUOX ULBP2 NTRK2 HBZ
Column: jcav16p3163s1.pdf-50-ADGRD1

Genes (12): HS1BP3 COL5A1 PBLD RELT CNDP1 MASP1 NTRK2 SCRN1 SMPD1 AKR1B1 FCN2 CCN1
Column: jcav16p3163s1.pdf-51-F3

Genes (10): FCRLB ASAH2 HBZ COL5A1 CPOX AKR1B1 C1QA MASP1 SCRN1 NCAM1
Column: jcav16p3163s1.pdf-53-HBZ

Genes (13): SCRN1 CNDP1 NCAM1 FN1 LY75 BMPER THBD CD59 CPOX AKR1B1 HBZ CDON AAMDC
Column: jcav16p3163s1.pdf-54-COL5A1

Genes (12): FCRLB CNDP1 CLMP FLT4 SCRN1 WASF1 METAP1D FCN2 C1QA ASGR2 ST6GAL1 PBLD
Column: jcav16p3163s1.pdf-55-CD59

Genes (10): LEPR ALDH3A1 AGRP NCAM1 CSF3R LY75 OXT EDN1 TACSTD2 HBZ
Column: jcav16p3163s1.pdf-56-LY75

Genes (10): CEMIP2 FLT4 AGRP OXT CLMP LY75 HBZ ULBP2 WASF1 CNDP1
Column: jcav16p3163s1.pdf-57-PROK1

Genes (10): ADAMTS15 IFNAR1 ULBP2 FCRLB AAMDC COMT RNASET2 LY75 CLMP OXT
Column: jcav16p3163s1.pdf-58-CLEC4C

Genes (13): ORM1 FLT4 EDN1 GUSB LY75 ADAMTS16 TRIM5 PDCD1LG2 CD40 RELT WASF1 AAMDC CNDP1
Column: jcav16p3163s1.pdf-60-RNASET2

Genes (9): IDO1 RELT FCRLB IFNAR1 ALCAM CNDP1 ULBP2 COMT LY75
Column: jcav16p3163s1.pdf-61-ALCAM

Genes (9): ALCAM IDO1 PDCD1LG2 C1QA COMT AOC3 SHISA5 FGFBP3 LY75
Column: jcav16p3163s1.pdf-62-ALCAM

Genes (9): IDO1 LY75 SHISA5 ALCAM SNCG CLEC4C AAMDC IFNAR1 HBZ
Column: jcav16p3163s1.pdf-63-ALCAM

Genes (11): ORM1 SNCG FLRT2 C1QA ULBP2 CEMIP2 GZMB ADGRD1 CD40 LY75 CLEC4C
Column: jcav16p3163s1.pdf-64-FLRT2

Genes (8): AGT FLRT2 ULBP2 PDCD1LG2 ASAH2 CLEC4C OXT EPHA2
Column: jcav16p3163s1.pdf-65-IFNAR1

Genes (12): PDCD1LG2 CLEC4C LY75 EPHA2 IDO1 FLRT2 IFNAR1 HBZ AAMDC C1QA PVALB GUSB
Column: jcav16p3163s1.pdf-66-CLEC4C

Genes (12): SNCG IDO1 LEPR PCDH9 FGFBP3 ANXA2 AAMDC SCARA5 TRIM5 ASGR2 SBSN HBZ
Column: jcav16p3163s1.pdf-67-TRIM5

Genes (11): PCDH9 SHBG SBSN AAMDC COMT CLEC4C FGFBP3 ANXA2 HBZ PVALB CEMIP2
Column: jcav16p3163s1.pdf-68-OXT

Genes (12): IDO1 SCARA5 GZMB LEPR PVALB ALDH3A1 AAMDC HBZ ANXA2 RNASET2 SHBG RELT
Column: jcav16p3163s1.pdf-69-AAMDC

Genes (8): RNASET2 SNCG CLEC4C IFNAR1 CEMIP2 SPOCK1 ANXA2 AAMDC
Column: jcav16p3163s1.pdf-70-GZMB

Genes (10): IDO1 LY75 FCRLB PROK1 BCAT1 BOLA2B SNCG ANXA2 GZMB ALDH3A1
Column: jcav16p3163s1.pdf-71-SPOCK1

Genes (12): BOLA2B ASAH2 SMPD1 ANXA2 AAMDC BCAT1 FCRLB PROK1 LY75 PCDH9 CCN1 IDO1
Column: jcav16p3163s1.pdf-72-IDO1

Genes (8): CLEC4C LY75 B4GALT1 HBZ SHBG BCAT1 AAMDC ITGB7
Column: jcav16p3163s1.pdf-73-IFNAR1

Genes (7): FCRLB MST1 ITGB7 HBZ SPON1 SERPING1 BCAT1
Column: jcav16p3163s1.pdf-74-B4GALT1

Genes (8): ITGB7 SPON1 SERPING1 AOC3 FLRT2 MST1 SNCG FCRLB
Column: jcav16p3163s1.pdf-75-MST1

Genes (7): IDO1 MST1 FCRLB SNCG PRSS8 ALDH3A1 SERPING1
Column: jcav16p3163s1.pdf-76-FCRLB

Genes (9): GSTM3 RGMA QSOX2 VASN FAM234B RHOC RBP4 BPHL MPG
Column: jcav16p3163s1.pdf-80-KIAA1467

Genes (7): FAM234B PLAT QSOX2 IGDCC4 MFGE8 STX4 PLOD3
Column: jcav16p3163s1.pdf-81-MFGE8

Genes (6): PLAT PSAP APOC1 KLRB1 EPHA5 IGDCC4
Column: jcav16p3163s1.pdf-82-IGDCC4

Genes (9): CRP KIR2DL4 VASN PLOD3 EIF1AD POFUT1 QSOX2 PDGFRA RBP4
Column: jcav16p3163s1.pdf-83-IGDCC4

Genes (12): CRAT GZMM RBP4 PDGFRA HEXB POMC EFNB2 QSOX2 IGDCC4 PLAT UAP1 MANSC1
Column: jcav16p3163s1.pdf-85-GZMM

Genes (9): PTPRU KIR2DL4 SMPDL3A IGDCC4 QSOX2 BDNF KIR3DS1 JAG1 EPHB4
Column: jcav16p3163s1.pdf-87-KIR3DS1

Genes (9): NTF3 QSOX2 EPHA5 JAG1 VEGFA STX4 EPHB4 KIR2DL4 FOLH1
Column: jcav16p3163s1.pdf-88-JAG1

Genes (13): EPHB4 NTF3 TMEM106A PSMB1 GPD1 ACY1 KIR2DL4 APOC1 JAG1 MAN1A2 VEGFA LOXL3 ADPRS
Column: jcav16p3163s1.pdf-89-KIR2DL4

Genes (10): LOXL3 EIF1AD TPST2 ACY1 SAT2 NTF3 GMPR PLAT CST6 RGMA
Column: jcav16p3163s1.pdf-90-ACY1

Genes (8): GMPR TIMP2 APOC1 CST6 HEXB CCL3 EIF1AD LOXL3
Column: jcav16p3163s1.pdf-91-GMPR

Genes (9): GMPR TIMP2 MANSC1 CD59 CRP PTPRU PNLIP GSTM3 ADPRS
Column: jcav16p3163s1.pdf-92-PTPRU

Genes (11): POMC POFUT1 ACY1 PSMB1 PSAP CD59 EPHA5 S100A2 GMPR PNLIP FBP2
Column: jcav16p3163s1.pdf-93-CCL3

Genes (12): MANSC1 GMPR FBP2 POFUT1 FOLH1 CD36 LAG3 PSMB1 PNLIP IL36R SAT2 POMC
Column: jcav16p3163s1.pdf-94-GMPR

Genes (11): HMOX1 IL36R ACY1 EIF1AD LAG3 SHBG GSTM3 GMPR SAT2 TNFSF8 SEMA7A
Column: jcav16p3163s1.pdf-95-IL1RL2

Genes (14): EFNB2 GSTM3 LAG3 KRT1 UROD RAB6B GMPR VEGFA KLRB1 CCL3 MAN1A2 CD163 SHBG PSAP
Column: jcav16p3163s1.pdf-96-MAN1A2

Genes (14): TACO1 MAN1A2 TMEM106A GMPR SMPDL3A CRAT POFUT1 KLRB1 UROD SHBG PSAT1 LDHB CD163 RAB6B
Column: jcav16p3163s1.pdf-97-LDHB

Genes (12): EPB41 TNFSF8 PIGR KLRB1 CD14 UROD PTK7 TMEM106A B4GALT2 BDNF CD36 CD8A
Column: jcav16p3163s1.pdf-98-PTK7

Paper: PMC12305583
